Paper: PMC5271178
Source: Rummagene, which extracts columns of genes from supplementary tables. Genes are given as human symbols even where the study used another organism, and not in the table's order.

Column: pgen.1006565.s012.xlsx-TableS4_pQTLs_FDR_0_5-Unnamed_6
Caption: (Table 2). A full list of pQTLs at a 50% FDR was provided in **S4 Table**  Full, annotated cis-protein QTL results, up to FDR = 50%.(XLSX)  Click here for additional data file
Genes (136): ACP1, AKR1A1, AKR7A2, ANG, ANGPT1, ANXA6, APOA1, ASAH2, BIRC7, BMP7, BPI, BST1, C7, CALR, CAMK2D, CCL14, CCL15, CCL25, CCL7, CCL8, CD33, CD80, CDON, CFI, CHIT1, CNDP1, CNTN1, CNTN4, COL23A1, CPB2, CPE, CPNE1, CRP, CST1, CST2, CST3, CTSB, CTSS, CXCL16, CXCL6, DAPK2, ECM1, EPO, ERAP1, ESR1, F7, FCAR, FCGR3B, FLT3, FRZB, FUT5, FYN, GFRA1, GFRA3, GNLY, GPC5, HAVCR2, HBEGF, HGFAC, HNRNPAB, HNRNPK, HP, HSPA8, ICAM1, ICAM5, IDUA, IL1RAP, IL23R, IL34, IL6R, IMPDH2, JAG1, KIRREL3, KLK11, KPNB1, LEPR, LILRB1, LILRB2, LYZ, MAPK11, MAPKAPK3, MATN2, MBL2, MIA, MMP10, MMP12, MST1, NAAA, NCR2, NID1, NOG, NRG1, NRXN1, NRXN3, OLFM4, OPCML, PDCD1LG2, PDE4D, PDGFB, PECAM1, PGAM1, PLA2G7, PLXNC1, PRKCA, PRKCB, PRL, PRLR, PTEN, PTHLH, PTK6, RBP4, RTN4R, SAA1, SELL, SEMA3E, SERPINA1, SERPINE2, SERPINF2, SGTA, SHBG, SIGLEC14, SIGLEC9, SLAMF7, SORCS2, SPINT2, SPON1, SRC, TGFBI, TIMP3, TNC, TNFAIP6, TNFRSF21, ULBP2, UNC5C, UNC5D, YES1

Column: pgen.1006565.s010.xlsx-TableS2_Aging_signature-Unnamed_4
Caption: negative, and 130 traits in UC (87 positive and 43 negative) associated with age (**S2 Table**)  Aging differential protein expression analysis results in CD, UC and NC subjects.(XLSX)  Click here for additional data file
Genes (1049): A2M, ABL1, ABL2, ACAN, ACE2, ACP1, ACP5, ACVR1B, ACVRL1, ACY1, ADAM12, ADAM9, ADAMTS1, ADAMTS13, ADAMTS15, ADAMTS4, ADAMTS5, ADCYAP1, ADGRE2, ADGRG5, ADIPOQ, ADSL, AFM, AGER, AGR2, AGRP, AGT, AHSG, AIF1, AIMP1, AIP, AK1, AKR1A1, AKR7A2, ALB, ALCAM, ALPL, AMH, AMHR2, AMN, ANG, ANGPT1, ANGPT2, ANGPT4, ANGPTL3, ANGPTL4, ANP32B, ANXA1, ANXA2, ANXA6, APCS, APOA1, APOB, APOD, APOE, APP, AREG, ARG1, ARID3A, ARPP19, ARSA, ARSB, ARTN, ASAH2, ASGR1, ATP5F1B, AURKA, AURKB, AZU1, B2M, BCAM, BCAN, BCAR3, BCL2, BCL2A1, BCL2L1, BDNF, BGN, BIRC3, BIRC5, BIRC7, BMP1, BMP10, BMP6, BMP7, BMPER, BMPR1A, BMPR2, BMX, BOC, BPI, BRF1, BSG, BST1, BTK, C1QBP, C1R, C1S, C2, C3, C5, C6, C7, C9, CA1, CA10, CA13, CA2, CA3, CA4, CA6, CA7, CA9, CADM1, CADM3, CALR, CAMK1, CAMK1D, CAMK2A, CAMK2B, CAMK2D, CAMKK1, CAPG, CASP10, CASP2, CASP3, CAST, CAT, CBX5, CCDC80, CCL1, CCL11, CCL13, CCL14, CCL15, CCL16, CCL17, CCL18, CCL19, CCL2, CCL20, CCL21, CCL22, CCL23, CCL24, CCL25, CCL27, CCL28, CCL3, CCL3L1, CCL4L1, CCL5, CCL7, CCL8, CCN2, CCN4, CCNB1, CD109, CD163, CD200, CD200R1, CD207, CD209, CD22, CD226, CD27, CD274, CD300C, CD33, CD36, CD4, CD40LG, CD48, CD55, CD5L, CD70, CD80, CD84, CD86, CDC37, CDC42BPB, CDH1, CDH12, CDH15, CDH2, CDH3, CDH5, CDH6, CDKN1B, CDNF, CDON, CFB, CFC1, CFD, CFH, CFHR5, CFI, CFL1, CFP, CHEK1, CHEK2, CHIT1, CHL1, CHRDL1, CHST15, CHST2, CHST6, CKAP2, CKB, CKM, CLEC11A, CLEC1B, CLEC4M, CLEC7A, CLIC1, CLU, CMA1, CMPK1, CNDP1, CNDP2, CNTF, CNTFR, CNTN1, CNTN2, CNTN4, CNTN5, COL18A1, COL23A1, COL8A1, COLEC11, COLEC12, COMMD7, COTL1, CPB2, CPE, CPNE1, CRIPTO, CRISP3, CRK, CRLF2, CRP, CRTAM, CSF1, CSF1R, CSF2, CSF3, CSF3R, CSK, CSN1S1, CSNK2A1, CST1, CST2, CST3, CST4, CST5, CST6, CST7, CTF1, CTLA4, CTSA, CTSB, CTSC, CTSD, CTSE, CTSG, CTSH, CTSS, CTSV, CTSZ, CX3CL1, CXCL1, CXCL10, CXCL11, CXCL12, CXCL13, CXCL16, CXCL5, CXCL6, CXCL8, CYCS, CYP3A4, DAPK2, DBNL, DCN, DCTN2, DCTPP1, DDC, DDR1, DDR2, DDX19B, DHH, DIABLO, DKK1, DKK3, DKK4, DKKL1, DLL1, DLL4, DMP1, DNAJB1, DNAJC19, DPP7, DPT, DSC3, DSG1, DSG2, DUSP3, DYNLL1, DYNLRB1, DYRK3, ECE1, ECM1, EDA, EDA2R, EDAR, EEF1B2, EFNA4, EFNA5, EFNB3, EGFR, EHMT2, EIF4A3, EIF4EBP2, EIF4G2, EIF5, EIF5A, ELANE, ENG, ENPP7, ENTPD1, ENTPD3, ENTPD5, EPB41, EPHA1, EPHA10, EPHA2, EPHA3, EPHA5, EPHB2, EPHB4, EPHB6, EPO, EPOR, EPS15L1, ERAP1, ERBB2, ERBB3, ERBB4, EREG, ERP29, ESAM, ESD, ESM1, ESR1, ETHE1, F10, F11, F2, F3, F5, F7, F9, FABP3, FABP5, FAM107A, FAM107B, FAP, FASLG, FCAR, FCER2, FCGR1A, FCGR3B, FCN1, FCN2, FCN3, FCRL3, FER, FETUB, FGF1, FGF10, FGF12, FGF16, FGF17, FGF18, FGF19, FGF2, FGF20, FGF23, FGF4, FGF5, FGF6, FGF7, FGF8, FGF9, FGFR1, FGFR2, FGFR3, FGFR4, FGG, FGR, FLRT1, FLT3, FLT3LG, FLT4, FN1, FOLH1, FRZB, FST, FSTL3, FUT3, FUT5, FYN, GAPDH, GAS1, GCG, GCKR, GDF11, GDF2, GDF5, GDF9, GDI2, GFAP, GFRA1, GFRA2, GFRA3, GHR, GNLY, GNS, GOT1, GP1BA, GP6, GPC2, GPC3, GPC5, GPI, GPNMB, GPRASP2, GPT, GRAP2, GREM1, GRK2, GRN, GSN, GSTA3, GSTP1, GZMA, GZMB, GZMH, H1-2, H2AZ1, HAMP, HAPLN1, HAT1, HAVCR2, HBEGF, HCK, HDAC8, HDGFL2, HGF, HGFAC, HIBADH, HINT1, HIPK3, HJV, HMGB1, HMGCR, HMOX2, HNRNPA2B1, HNRNPAB, HNRNPK, HP, HPGD, HPX, HRG, HS6ST1, HSD17B1, HSD17B10, HSPA1A, HSPA8, HSPD1, HTRA2, IBSP, ICAM1, ICAM2, ICAM3, ICAM5, ICOS, ICOSLG, IDE, IDS, IDUA, IFNA2, IFNG, IFNGR1, IFNL1, IFNL2, IGF1, IGF1R, IGF2R, IGFBP1, IGFBP2, IGFBP3, IGFBP4, IGFBP5, IGFBP6, IGFBP7, IL10, IL10RB, IL11, IL11RA, IL12RB1, IL12RB2, IL13, IL13RA1, IL15RA, IL16, IL17A, IL17B, IL17D, IL17F, IL17RA, IL17RB, IL17RC, IL17RD, IL18BP, IL18R1, IL18RAP, IL19, IL1A, IL1B, IL1R1, IL1RAP, IL1RAPL2, IL2, IL20, IL20RA, IL22, IL22RA1, IL22RA2, IL23R, IL24, IL25, IL27, IL27RA, IL2RA, IL2RG, IL3, IL33R, IL34, IL36R, IL37, IL3RA, IL4, IL4R, IL5, IL5RA, IL6, IL6R, IL6ST, IL7, IL7R, IMPDH1, IMPDH2, ING1, INHBA, INS, INSR, ITIH4, JAG1, JAG2, JAK2, JAM2, JAM3, JAML, KAT6A, KDR, KIF23, KIR2DL4, KIR3DL2, KIR3DS1, KIRREL3, KIT, KLK11, KLK12, KLK13, KLK14, KLK3, KLK4, KLK5, KLK6, KLK7, KLK8, KLKB1, KLRF1, KLRK1, KNG1, KPNA2, KPNB1, KRAS, KREMEN2, KRT18, KYNU, L1CAM, LAG3, LAYN, LBP, LCK, LCMT1, LCN2, LCORL, LDHB, LEP, LEPR, LGALS2, LGALS3, LGALS3BP, LGALS4, LGALS8, LGMN, LIFR, LILRB1, LILRB2, LIN7B, LMNB1, LPO, LRIG3, LRP8, LRPAP1, LRRTM1, LRRTM3, LSAMP, LTA, LTA4H, LTBR, LTF, LY86, LY9, LYN, LYVE1, LYZ, MAP2K1, MAP2K2, MAP2K4, MAPK1, MAPK11, MAPK12, MAPK13, MAPK14, MAPK3, MAPK8, MAPK9, MAPKAPK2, MAPKAPK3, MAPKAPK5, MAPT, MASP1, MATK, MATN2, MATN3, MB, MBD4, MBL2, MDH1, MDK, MDM2, MED1, MEPE, MET, METAP1, METAP2, MFGE8, MFRP, MIA, MICA, MICB, MIF, MMEL1, MMP1, MMP10, MMP12, MMP13, MMP14, MMP16, MMP17, MMP2, MMP3, MMP7, MMP8, MMP9, MPL, MPO, MRC1, MRC2, MSLN, MSN, MSR1, MST1, MST1R, NAAA, NACA, NAGK, NAMPT, NANOG, NAPA, NBL1, NCAM1, NCK1, NCR1, NCR2, NCR3, NGF, NID1, NID2, NLGN4X, NME1, NME2, NMT1, NOG, NOTCH1, NOTCH2, NOTCH3, NPPB, NR1D1, NR3C1, NRCAM, NRG1, NRP1, NRXN1, NRXN3, NSFL1C, NTF3, NTF4, NTN4, NTRK1, NTRK2, NTRK3, NUDCD3, NXPH1, OCIAD1, OLFM4, OLR1, OMD, OPCML, OSM, P4HB, PA2G4, PAFAH1B2, PAK3, PAK5, PAK6, PAPPA, PARK7, PCNA, PCSK7, PDCD1LG2, PDE11A, PDE2A, PDE3A, PDE4D, PDE5A, PDE7A, PDE9A, PDGFA, PDGFB, PDGFC, PDGFRB, PDIA3, PDK1, PDPK1, PDXP, PEBP1, PECAM1, PES1, PF4, PFDN5, PGAM1, PGD, PGF, PGK1, PGLYRP1, PI3, PIGR, PIK3CG, PIM1, PKM, PLA2G10, PLA2G1B, PLA2G2A, PLA2G2E, PLA2G5, PLA2G7, PLAT, PLAU, PLAUR, PLCG1, PLG, PLK1, PLXNC1, POMC, PON1, POR, POSTN, PPA1, PPBP, PPIA, PPIB, PPID, PPIE, PPIF, PPP3R1, PPY, PRDX1, PRDX5, PRDX6, PRKACA, PRKCA, PRKCB, PRKCD, PRKCG, PRKCI, PRKCQ, PRKCZ, PRL, PRLR, PROC, PROK1, PROS1, PRSS1, PRSS2, PRSS22, PRSS27, PRSS3, PRTN3, PSMA1, PSMA2, PSMA6, PSMD7, PSME1, PSME3, PSPN, PTEN, PTGS2, PTH, PTHLH, PTK2, PTK6, PTN, PTPN1, PTPN11, PTPN2, PTPN6, PYY, RAC1, RAD51, RAN, RARRES2, RASA1, RB1, RBM39, RBP4, RELT, REN, RET, RETN, RGMA, RGMB, ROBO2, ROBO3, ROR1, RPS27A, RPS3, RPS6KA3, RPS6KA5, RPS7, RPSA, RSPO2, RTN4, RTN4R, S100A9, SAA1, SBDS, SCARB2, SCARF1, SCARF2, SCGB2A1, SCT, SELE, SELL, SELP, SEMA3A, SEMA3E, SEMA6A, SERPINA1, SERPINA3, SERPINA4, SERPINA5, SERPINA6, SERPINA7, SERPINC1, SERPIND1, SERPINE1, SERPINE2, SERPINF2, SERPING1, SET, SEZ6L2, SFN, SFRP1, SFTPD, SGTA, SH2D1A, SHBG, SHC1, SHH, SIGLEC1, SIGLEC14, SIGLEC6, SIGLEC7, SIGLEC9, SIRT2, SKP1, SLAMF6, SLAMF7, SLC25A18, SLITRK5, SLPI, SMPDL3A, SNRPF, SNX4, SOD1, SOD2, SORCS2, SPARC, SPARCL1, SPHK1, SPHK2, SPINT1, SPINT2, SPOCK1, SPOCK2, SPON1, SPTAN1, SRC, SSRP1, SST, STAB2, STC1, STIP1, STK16, STK17B, STX1A, SYNCRIP, TACSTD2, TBK1, TBP, TEC, TEK, TF, TFF3, TFPI, TG, TGFB1, TGFB2, TGFB3, TGFBI, TGFBR2, TGFBR3, TGM3, THBS1, THBS2, THBS4, TIE1, TIMP1, TIMP2, TIMP3, TK1, TKT, TLR2, TLR4, TMPRSS15, TNC, TNF, TNFAIP6, TNFRSF10A, TNFRSF10D, TNFRSF11A, TNFRSF11B, TNFRSF12A, TNFRSF13B, TNFRSF13C, TNFRSF14, TNFRSF17, TNFRSF18, TNFRSF19, TNFRSF1A, TNFRSF1B, TNFRSF21, TNFRSF25, TNFRSF4, TNFRSF6B, TNFRSF8, TNFRSF9, TNFSF11, TNFSF12, TNFSF13B, TNFSF14, TNFSF15, TNFSF18, TNFSF4, TNFSF8, TNFSF9, TOP1, TPI1, TPM1, TPM2, TPO, TPSB2, TPSG1, TPT1, TSLP, TXNDC12, TYK2, TYMS, TYRO3, UBE2I, UBE2L3, UBE2N, UCHL1, UFC1, UFM1, ULBP1, ULBP2, ULBP3, UNC5C, UNC5D, VCAM1, VEGFA, VEGFC, VIP, VTA1, VWF, WFIKKN2, WIF1, WNT7A, XCL1, XPNPEP1, XRCC6, YES1, ZAP70
